Paper: PMC8646580
Gene lists read by software from the paper's tables and supplementary files (Rummagene). Names were converted to human gene symbols, whatever the organism studied; row order is not kept.

Column: main.pdf-6-MD
Genes (6): CFTR, EDAR, LTF, CP, ERMAP, PRB1
